Paper: PMC11121771
Gene lists read by software from the paper's tables and supplementary files (Rummagene). Names were converted to human gene symbols, whatever the organism studied; row order is not kept.

Column: ijms-25-05413.nxml-Table_1-Formulation_Code
Genes (6): C4A, C5, C7, C3, C6, C2
